Paper: PMC6858783
Gene lists read by software from the paper's tables and supplementary files (Rummagene). Names were converted to human gene symbols, whatever the organism studied; row order is not kept.

Column: 40425_2019_796_MOESM6_ESM.xlsx-HALLMARK_INFLAMMATORY_RESPONSE-Gene_Set_HALLMARK_INFLAMMATORY_RESPONSE
Caption: accessed: December 2018; http://software.broadinstitute.org/gsea/msigdb/cards/HALLMARK_INFLAMMATORY_RESPONSE.html compared for the three different tissue regions sampled (Additional file **6**)  Additional file 6. Gene expression analysis for gene set HALLMARK_INFLAMMATORY_RESPONSE
Genes (200): HPN KCNMB2 SELL ATP2A2 NOD2 OPRK1 PTGER4 LY6E CALCRL LCK TLR2 TNFSF9 TAPBP ICAM4 IRF7 EDN1 LYN AQP9 RHOG EREG TIMP1 NMI SLC28A2 SLC7A1 RGS16 SCARF1 C5AR1 ABI1 GABBR1 TACR3 AXL IL10RA PVR RGS1 PIK3R5 SGMS2 MYC PCDH7 ACVR1B ATP2C1 IL15 CSF3 GCH1 CCL24 EBI3 C3AR1 P2RX7 CX3CL1 CXCL9 MSR1 ROS1 OLR1 BEST1 IL6 LTA IFITM1 MMP14 NPFFR2 SEMA4D KIF1B MXD1 ICAM1 SELENOS TNFAIP6 SCN1B CYBB PROK2 RAF1 P2RY2 HAS2 LAMP3 F3 P2RX4 CCRL2 IL18RAP KLF6 ADRM1 SLAMF1 HBEGF MARCO TLR3 IL1A GNA15 CCL5 SLC7A2 LCP2 APLNR EIF2AK2 NFKBIA NMUR1 NAMPT IL7R PDPN VIP SLC1A2 ACVR2A NLRP3 INHBA TLR1 ABCA1 IL15RA IRF1 CCL2 SERPINE1 FFAR2 PLAUR IRAK2 CXCL6 TNFSF15 IL2RB CDKN1A ICOSLG IL1R1 AHR NFKB1 TPBG IL4R GPR132 SLC31A1 BDKRB1 TNFRSF9 FPR1 CD69 ITGB8 BTG2 HRH1 CD14 CXCL8 PTGIR IL18 RNF144B GP1BA GPR183 CSF3R LIF RTP4 TACR1 PSEN1 SELE OSMR OSM TNFRSF1B CXCL10 MEP1A SLC4A4 SLC31A2 KCNA3 CLEC5A BST2 CCL7 IFNGR2 ATP2B1 STAB1 EMP3 ADORA2B CCL22 CCL20 LPAR1 CD82 HIF1A DCBLD2 CD55 ADGRE1 IL18R1 RELA CD48 MET RASGRP1 GNAI3 RIPK2 CXCR6 CD40 GPC3 NDP IFNAR1 KCNJ2 SRI SLC11A2 PTGER2 FZD5 LDLR PDE4B PTPRE PTAFR IL1B CCL17 MEFV CSF1 CD70 CCR7 TNFSF10 SPHK1 CHST2 IL12B ADM CXCL11 ITGA5 CMKLR1 ITGB3 IL10
